Paper: PMC3947303
Source: Rummagene, which extracts columns of genes from supplementary tables. Genes are given as human symbols even where the study used another organism, and not in the table's order.

Column: v1.xml-Table_1-Subunit
Genes (12): SMARCA2, ACTB, SMARCB1, SMARCA4, ARID1A, SMARCC2, PHF10, SMARCC1, SMARCE1, ARID1B, ARID2, PBRM1

Column: v1.xml-Table_1-Aliases
Genes (9): SMARCC1, PHF10, SMARCE1, ARID1B, SMARCC2, SMARCA2, SMARCA4, PBRM1, ARID2
